Paper: PMC6028389
Gene lists read by software from the paper's tables and supplementary files (Rummagene). Names were converted to human gene symbols, whatever the organism studied; row order is not kept.

Column: 41467_2018_5007_MOESM4_ESM.xlsx-Initial_list-Gene_Symbol_HGNC
Caption: To identify potential degradosome partners, we performed co-purification studies (Fig. **1**)  Supplementary Data 1
Genes (370): HSP90B1, ALDH18A1, ATP1A1, HSPA1A, SDF2L1, MRPL43, CNPY2, RPS16, RPL12, MGME1, ZC3HAV1, RPL13, HK1, PDIA3, DDX21, HAX1, MRPS25, COX6B1, RPS21, MRPL15, SLC25A3, KRT10, S100A8, MRPL50, CAPRIN1, GLUD1, EXOSC6, MTDH, CFB, YWHAZ, HADHB, IDH3B, RPL23A, RPSA, MRPS2, RPS17, JUP, HTRA2, CORO1C, FDX1, LRRC59, RPL10A, YBX3, RRBP1, CKMT1A, RCN2, MRPS18B, CTNND1, FLNA, MRPS27, RPS3, PRKCSH, IGF2BP2, IGF2BP1, MRPL54, GADD45GIP1, RPL37, DLAT, USP44, DAP3, HNRNPU, ATP5F1A, PABPC1, ILF3, MRPS5, SRPRA, RPL4, ME2, HNRNPM, RPS3A, MRPS14, RPS23, MRPL44, MRPL55, P4HB, SHMT2, NDUFS3, AK2, DDX3X, ATP2A2, IGF2BP3, CHCHD3, COX5A, MRPS30, CLPX, EEF1A1, OAT, SDHA, DNAJB11, IMMT, HNRNPF, RPL8, H2BC18, SRP68, MRM3, PNPT1, MRPS22, EPB41L3, MRPL41, CMAS, MT-CO2, NPM1, SPTAN1, RPS5, RPS6, HSPD1, MRPL47, MRPL45, GLRX5, MRPS34, HACD3, MRPL22, HNRNPD, HSD17B10, RPS24, TIMM44, MRPL39, RPL6, STOML2, POLRMT, MRPL3, PRDX4, FKBP10, MTPAP, VDAC3, CALU, PPIB, VCP, TUBB, TUFM, CYC1, DARS2, CALM2, HSPA8, CKAP4, MRPL1, LAMC1, MRPL2, MRPL11, RSL1D1, ILF2, TUBA1B, TFAM, ATP5F1B, RPL7, MRPS31, HRNR, PGRMC1, MRPL4, NT5DC2, GIGYF2, COX6C, RPL18, H2AC18, KRT5, OPA1, RPS15, SUPV3L1, MRPS23, MRPL40, NDUFAB1, TIMM13, PRDX3, AP2B1, RPL28, RPN1, PRRC2A, MRPL58, EEF1E1, MTHFD1L, AIFM1, SLC25A6, PDIA6, NUCB1, SFPQ, RPS28, RPL21, NDUFS1, KRT9, MRPS6, RPS4X, FECH, HSP90AA1, RPL30, LONP1, RPL22, SLC25A5, CALR, KRT16, MYH9, MCCC2, RPL27A, RPL7A, SERBP1, RPS27, MRPL28, TMCO1, MRPS28, POLDIP2, TRAP1, ACAT1, HADHA, TFRC, MRPS9, MRPL17, ATP5IF1, ACTG1, IDH3A, RPLP1, PRPF19, RPS12, VIM, CKB, RPL31, EPRS1, UQCRC1, SRP14, RPS13, G3BP1, SARS2, COX4I1, EPB41L2, DHX9, H4C1, ACAA2, PDHB, RPL11, SUPT16H, SDF4, ATAD3B, CLINT1, RPL35, SSB, SLC1A5, HNRNPA1, RPS15A, RPL36, BCKDHA, MRPS7, RCN1, MRPL23, KARS1, HSPA5, CLPP, MRPL46, JCHAIN, TOMM22, RPL10, PGAM5, NDUFA8, IRS4, PTCD3, DLD, MRPL12, RPS14, RPS9, RPS18, RPL15, LARS1, TIMM50, NUCLEOLIN, NUCB2, AFG3L2, MTHFD2, PPP1CC, CANX, YWHAE, RPS8, RPL32, LRPPRC, VDAC2, CCDC47, SRP9, GSN, TIMM10, H1-4, KRT1, MRPS16, RPS2, COLGALT1, PDHA1, RPL29, MYLK2, SLC25A1, RPS19, SLIRP, KTN1, FOXRED1, UQCRC2, MIA3, GRN, UQCRB, PCMT1, ACO2, GANAB, TF, FXR2, MRPS18A, MRPS35, IGLL5, RPL18A, RPL26, RPS11, ALB, PHB2, OGDH, RPL13A, VDAC1, EMD, HSPA9, RPL24, DIABLO, RPS7, RPL23, RPL19, ATAD3A, SDF2, RPL9, PMPCA, RPL5, SCO2, UGGT1, PPIA, YBX1, TIMM9, EXOSC10, EIF3A, HDHD5, TBL2, CLTC, COA7, RPLP0, RPL35A, DHX30, RPS25, PITRM1, RPL3, S100A9, SYNCRIP, RPL17, RPL36A, PRRC2C, RPS20, TXNDC5, C1QBP, CTNNA1, MRPL49, RPL27, DDRGK1, RPS27A, NDUFA5, ASPH, RPL14, MRPL13, UQCRH, GRSF1, PABPC4, ERP44, CD5L, HNRNPA2B1, SSBP1, PHB1, GLS, RPL34, KRT2, MRPL38, BCAP31, RPLP2, UBAP2L, DLST

Column: 41467_2018_5007_MOESM4_ESM.xlsx-Final_list-Gene_Symbol_HGNC
Caption: To identify potential degradosome partners, we performed co-purification studies (Fig. **1**)  Supplementary Data 1
Genes (18): ATAD3A, MRPL12, SUPV3L1, TUFM, HSPD1, TRAP1, C1QBP, SLC25A1, SLC25A5, AIFM1, PNPT1, ATP5F1B, MRPS35, LRPPRC, GRSF1, SLC25A3, HSPA9, SSBP1
